Paper: PMC9764587 (part 1 of 3)
Gene lists read by software from the paper's tables and supplementary files (Rummagene). Names were converted to human gene symbols, whatever the organism studied; row order is not kept.

Column: 12931_2022_2293_MOESM9_ESM.xlsx-monocytes_3subcluster_markers-gene
Caption: for discriminating AT2s from AT1s [33] (Additional file 2: Fig. S4G and Additional file **9**)  Additional file 9: Dataset 7. Genes dynamically expressed during AT2-to-AT1 differentiation, related to Fig. S4D and S4G, in which the top 500 genes based on wald statistics were differentiation driver genes and those pro-inflammatory and/or pro-apoptotic ones were highlighted in red
Genes (437): ABCA1 ABCC3 ABHD17C ABI3 ACOD1 ACSL1 ACSL3 ACTN1 ADAM8 ADGRE5 AGFG1 AGTPBP1 AGTRAP AIF1 ALDH1A1 AMD1 ANPEP ANXA1 AP2A1 APLP2 APOBEC3C AQP9 ARAP1 ARAP2 ARHGAP27 ARHGAP30 ARID4A ARL5B ASPH ATP13A3 ATP1B1 ATP1B3 ATP2B1 ATP6V1F B3GNT5 B4GALT1 BACH1 BASP1 BCL2A1 BCL3 BIRC3 BNIP3L BRD2 BST1 BTG1 C11orf21 C19orf38 C1QA C1QB C1QC CCDC88C CCL20 CCL3 CCR1 CCRL2 CD14 CD163 CD300E CD300LF CD302 CD36 CD44 CD52 CD63 CD74 CD82 CD93 CD99 CDA CDC42EP3 CDH23 CDK2AP2 CDKN1C CH25H CHD9 CHKA CHMP1B CHMP4B CKAP4 CKB CKS2 CLEC4D CLEC4E CNIH4 COXFA4L3 CPD CREB5 CRISPLD2 CRTAP CSF1R CSF3R CSGALNACT2 CSK CSTA CTSC CTSS CUX1 CX3CR1 CXCL1 CXCL2 CXCL8 CXCR4 CYFIP2 CYP1B1 CYTIP DGAT2 DNAJB1 DNTTIP2 DOK3 DRAM1 DRAP1 DSE DUSP2 DUSP6 DYSF EAF1 ECE1 EHD1 EIF4A2 EMB EREG ETF1 ETV3 EVI2A EVI2B EVL EZR F5 FAM107B FAM110A FAM117B FAM177B FCGR3A FCN1 FGD2 FGL2 FLT1 FMNL2 FOS FPR1 FTL FURIN G0S2 GAB2 GAPDH GAS7 GBP4 GCA GIMAP7 GJB2 GK GLIPR1 GM2A GPAT3 GPCPD1 GPR183 GRN H3-3A HAPSTR1 HBP1 HCAR2 HCAR3 HEG1 HES1 HEXIM1 HIC1 HIF1A HLA-DMA HLA-DPA1 HLA-DPB1 HLA-DQA1 HLA-DQA2 HLA-DQB1 HLA-DRA HLA-DRB1 HLA-DRB5 HMOX1 HPSE HSD17B11 ICAM1 ICAM3 IER3 IER5 IFIT2 IFITM2 IFITM3 IL1B IL1R1 IL1R2 IL1RN IL6R IRAK2 IRS2 ISG15 ITGA4 ITGA5 ITGAL ITGAM ITGB2 ITPRIP IVNS1ABP JARID2 JMJD1C JPT1 JUN JUNB KDM1B KDM6B KIAA0319L KLF11 KLF2 KLF9 LAMB3 LARP1 LATS2 LDLR LILRA1 LILRB1 LILRB2 LIMK2 LIMS1 LITAF LMNA LMNB1 LMO2 LPCAT1 LRG1 LRRC25 LST1 LYN LYPD2 LYPD3 LYST LYZ MAFG MAP1LC3B MAP2K3 MAP3K1 MAP3K2 MAP4K4 MARCKS MCL1 MELTF METTL9 MICAL1 MID1IP1 MIS18BP1 MMP19 MNDA MOB3C MPHOSPH8 MS4A14 MS4A4A MS4A7 MT-ATP6 MT-CO2 MT-ND2 MT-ND4L MT-ND5 MT2A MTSS1 MXD1 MYADM MYOF NAMPT NAP1L1 NDEL1 NEURL1 NFKB1 NFKBIA NINJ1 NKTR NLRP3 NR4A1 NRGN NRIP3 NSMAF NUB1 OAS1 OLR1 PADI4 PAG1 PAPSS2 PDE2A PDE4B PDE4D PDK4 PEA15 PECAM1 PGD PHLDA1 PKM PKN1 PLAUR PLBD1 PLEK PLIN2 PLP2 PLSCR1 PMP22 PNP PNPLA2 PNPLA8 PNRC1 POLR1F POU2F2 PPIF PPP1R15A PPP1R3B PPP4R2 PRDM1 PROK2 PSMB9 PTGER4 PTGS2 PTPN6 PTPRC PTX3 PXN PYGL QPCT QSOX1 RAB1A RAB27A RAB29 RABGAP1L RANBP2 RAP1GAP2 RASGRP2 RASSF5 RBP7 REL RFLNB RGS19 RHOB RHOC RILPL2 RIPOR2 RNASE2 RNF122 RNF19B RPS19 RSRP1 RTN3 RUNX3 S100A12 S100A8 S100A9 SAMHD1 SAMSN1 SEC62 SELL SELPLG SERPINB1 SERPINB2 SERPINB8 SERPINB9 SGMS1 SH2D3C SH3BP2 SIDT2 SIGLEC10 SIRPB1 SKI SLC20A1 SLC25A25 SLC25A37 SLC2A3 SLC44A2 SLC7A5 SNX5 SOCS3 SOD1 SOD2 SP110 SPAG9 SPN SRGN TAGLN TALDO1 TCF7L2 TCIRG1 TENT5A TFDP1 TGIF1 THAP2 THBD THBS1 TIMP1 TKT TLNRD1 TLR4 TMEM123 TMEM205 TMEM71 TMSB4X TNFAIP3 TNFAIP6 TNFRSF1A TNFSF14 TPM4 TRA2B TREM1 TRIM14 TRIM25 TRMT6 TSC22D3 TSPAN14 TUBA1B TXNIP UBAP1 UBC UBE2D1 UBTD2 UNC119 UPP1 UTRN VAPA VCAN VEGFA VIM VMP1 VNN2 VPS29 VPS53 WARS1 WSB1 WTAP ZBTB43 ZC3H12A ZFAND5 ZFP36L2 ZFYVE16 ZNF281 ZNF331 ZNF703 ZNF706

Column: 12931_2022_2293_MOESM2_ESM.xlsx-club_differentiation-gene
Caption: groups according to lung function and age: COPD (according to the GOLD guidelines) group (**2**)  Additional file 2: Figures S1–S6
Genes (2241): A2M AADAC AARD ABCA1 ABCA13 ABCA3 ABCA8 ABCC9 ABCD2 ABI2 ABI3BP ABL2 ABLIM1 ABLIM3 ACADL ACAP1 ACE ACHE ACKR3 ACKR4 ACP5 ACTA2 ACVRL1 ADAM19 ADAM22 ADAM28 ADAM8 ADAMTS1 ADAMTS10 ADAMTS7 ADAMTS8 ADAMTS9 ADAMTSL1 ADARB1 ADD3 ADGB ADGRE5 ADGRF5 ADGRG1 ADGRG6 ADGRL2 ADGRL3 ADGRL4 ADH1C ADIRF ADM ADM2 ADRA2A ADRB1 ADRB2 AEBP1 AFAP1L1 AFAP1L2 AFF3 AGAP1 AGBL2 AGER AGR2 AGR3 AHDC1 AHNAK AHR AIF1 AIF1L AJUBA AK4 AK7 AKAP12 AKAP13 AKAP19 AKAP9 AKNA AKR1C1 AKR1C3 ALCAM ALDH1A1 ALDH1A2 ALDH1A3 ALDH2 ALDH3A1 ALDH3B1 ALKAL2 ALOX15 ALOX15B ALOX5AP ALPL AMOTL2 ANGPT1 ANGPTL2 ANK3 ANKRD11 ANKRD12 ANKRD22 ANKRD33B ANKRD36 ANKRD36B ANKRD36C ANKRD37 ANKRD44 ANKRD65 ANKRD66 ANLN ANO1 ANO9 ANTXR1 ANTXR2 ANXA1 ANXA2 ANXA2R ANXA3 ANXA6 APBA2 APCDD1 APOBEC3C APOBEC3G APOBEC3H APOC1 APOD APOE APOL3 APP AQP1 AQP3 AQP4 AQP9 ARAP2 AREG ARFGEF3 ARGLU1 ARHGAP23 ARHGAP25 ARHGAP29 ARHGAP45 ARHGAP9 ARHGDIB ARHGEF1 ARHGEF12 ARHGEF25 ARHGEF26 ARHGEF3 ARID4A ARID4B ARID5B ARK2C ARL4C ARL4D ARL5B ARMC3 ARRDC3 ARX ASF1B ASPA ATF3 ATF7IP ATOH8 ATP1B3 ATP2A3 ATP2B1 ATP2B4 ATP8A1 ATP8B2 ATP9A ATRX AURKB AUTS2 AXIN2 AZGP1 B3GAT1 B3GNT5 BACH2 BAG3 BANK1 BASP1 BATF BBOF1 BCAM BCAS1 BCL11B BCL2 BCL2A1 BCL2L11 BCL3 BCL6 BCL9L BDKRB2 BDP1 BEST4 BEX3 BGN BHLHE40 BICC1 BIN2 BIRC3 BIRC5 BMP2 BMP4 BMP6 BMPR2 BNC2 BPTF BRD2 BTG1 BTG2 BTN3A1 BTN3A2 BTNL9 C10orf95 C11orf21 C11orf96 C11orf97 C12orf57 C12orf75 C14orf132 C16orf54 C16orf89 C1QA C1QB C1QC C1QTNF1 C1R C1S C1orf115 C1orf116 C1orf198 C1orf21 C1orf87 C20orf96 C21orf58 C21orf91 C3 C4BPA C5AR1 C6 C6orf118 C6orf132 C7 C7orf57 CA12 CA2 CABCOCO1 CACNA1H CACNA2D2 CACNG6 CADM1 CALD1 CAMK2N1 CAMK4 CAPG CAPN12 CAPS CAPSL CASKIN2 CAV1 CAV2 CAVIN1 CAVIN2 CBLB CBX4 CBX6 CCBE1 CCDC141 CCDC146 CCDC17 CCDC170 CCDC181 CCDC186 CCDC191 CCDC3 CCDC30 CCDC39 CCDC60 CCDC68 CCDC71L CCDC74A CCDC74B CCDC80 CCDC81 CCDC85A CCDC88A CCDC88C CCL13 CCL18 CCL2 CCL20 CCL23 CCL3 CCL3L1 CCL4 CCL4L2 CCL5 CCL8 CCN1 CCN2 CCND1 CCND2 CCNL1 CCNO CCNT1 CCR5 CCR6 CD160 CD163 CD164L2 CD2 CD200 CD226 CD24 CD247 CD300A CD300E CD300LB CD34 CD36 CD37 CD3D CD3E CD3G CD4 CD40LG CD48 CD5 CD52 CD55 CD59 CD6 CD68 CD69 CD7 CD74 CD82 CD83 CD84 CD8A CD9 CD93 CD96 CDC14A CDC42EP3 CDC42SE1 CDC42SE2 CDC50B CDCA7 CDH11 CDH24 CDH5 CDHR3 CDHR4 CDK1 CDK6 CDKN1A CDKN1B CDKN1C CDS1 CEACAM6 CEBPB CEBPD CELF2 CELSR1 CEMIP CEMIP2 CENPF CEP126 CEP290 CEP78 CES1 CETN2 CFAP107 CFAP126 CFAP144 CFAP157 CFAP210 CFAP221 CFAP251 CFAP263 CFAP276 CFAP300 CFAP43 CFAP44 CFAP45 CFAP46 CFAP52 CFAP53 CFAP54 CFAP57 CFAP61 CFAP65 CFAP69 CFAP70 CFAP73 CFAP77 CFAP90 CFAP91 CFAP95 CFAP96 CFH CFI CFLAR CFTR CGN CGNL1 CH25H CHAC1 CHD1 CHD2 CHD3 CHI3L1 CHI3L2 CHL1 CHMP1B CHN1 CHORDC1 CHST1 CHST15 CHST2 CHST9 CIBAR2 CIMAP1B CIMAP3 CIMIP1 CIMIP2B CIRSR CIT CITED2 CKAP4 CKB CKS2 CLDN1 CLDN10 CLDN11 CLDN18 CLDN3 CLDN4 CLDN8 CLEC14A CLEC2D CLEC4E CLIC3 CLIC5 CLIC6 CLK1 CLMP CLSPN CLSTN3 CLU CLXN CMC1 CMKLR1 CMTM2 CMTM4 CMTM8 CNKSR3 CNN3 CNOT12 CNOT6L CNR1 CNTD1 CNTNAP3B COBL COBLL1 COL12A1 COL14A1 COL16A1 COL18A1 COL1A1 COL1A2 COL21A1 COL27A1 COL28A1 COL4A1 COL4A2 COL4A3 COL4A4 COL4A5 COL5A1 COL5A2 COL6A1 COL6A2 COL6A3 COL8A1 COLGALT2 COLQ CORO1A CORO2B COTL1 COXFA4L2 COXFA4L3 CP CPE CPM CPVL CPXM2 CREB3L1 CREB5 CREBRF CREM CRIM1 CRIP2 CRISPLD2 CRLF1 CRTAC1 CRTAM CRYAB CRYM CSF1 CSF1R CSF3R CSGALNACT1 CSPG4 CSPP1 CSRNP1 CSRP1 CSRP2 CST3 CST6 CST7 CSTB CTHRC1 CTLA4 CTNNAL1 CTSB CTSC CTSD CTSE CTSH CTSL CTSS CTSW CTTN CTXN1 CX3CL1 CX3CR1 CXCL1 CXCL10 CXCL12 CXCL14 CXCL16 CXCL17 CXCL2 CXCL3 CXCL6 CXCL8 CXCL9 CXCR2 CXCR4 CXCR6 CYB561 CYB5A CYBB CYBRD1 CYFIP2 CYGB CYP1B1 CYP4B1 CYP4X1 CYS1 CYTIP DAAM1 DAAM2 DAB2 DAB2IP DACH1 DAPK2 DBN1 DCDC2B DCLK1 DCN DDAH1 DDIT4 DDIT4L DDR1 DDX17 DDX3X DDX3Y DEDD2 DEGS2 DENND3 DEPP1 DERL3 DGKA DGKD DHCR24 DIP2A DKK3 DLC1 DLEC1 DLL1 DLL4 DMBT1 DMKN DMPK DMTN DNAAF1 DNAAF3 DNAAF6 DNAAF8 DNAH10 DNAH11 DNAH12 DNAH2 DNAH5 DNAH6 DNAH7 DNAH9 DNAI1 DNAI2 DNAI3 DNAI4 DNAI7 DNAJA1 DNAJA4 DNAJB1 DNAJB4 DNALI1 DNER DOC2A DOCK4 DOCK9 DOK6 DPYSL3 DRAM1 DRC1 DRC11 DRC2 DRC3 DRC9 DSG2 DSP DST DSTN DTHD1 DTL DTX3 DUOX1 DUOX2 DUOXA1 DUSP1 DUSP10 DUSP14 DUSP2 DUSP4 DUSP5 DUSP6 DYDC2 DYNC2H1 DYNC2I1 DYNLRB2 DYNLT2B DYNLT5 DYRK2 DZIP3 ECE1 ECM1 ECRG4 EDIL3 EDN1 EDNRB EEIG1 EFCAB10 EFEMP1 EFHC1 EFHD1 EFNA1 EFNA5 EFNB2 EGFL6 EGFL7 EGFR EGLN3 EGR1 EGR2 EGR3 EGR4 EHD1 EHD2 EIF4A3 ELAPOR1 ELAPOR2 ELF1 ELF3 ELK3 ELL2 ELN EMB EMP1 EMP2 EMP3 ENAH ENC1 ENKUR ENPP2 ENTREP1 EPAS1 EPB41 EPB41L2 EPB41L4B EPC1 EPCAM EPDR1 EPHA2 EPHA4 EPHB4 EPHX1 EPPIN EPS8 EPS8L2 ERBB3 ERBB4 EREG ERICH3 ERLN ERN1 ERRFI1 ESAM ETS1 ETS2 ETV1 ETV3 ETV5 EVA1A EXPH5 EYA4 EZR F2R F3 FABP3 FABP4 FABP5 FABP6 FAM107A FAM107B FAM111B FAM117A FAM13A FAM13C FAM153A FAM169A FAM171A1 FAM174A FAM177B FAM184A FAM216B FAM227A FAM229B FAM43A FAM81B FANK1 FASN FAXDC2 FBLIM1 FBLN1 FBLN2 FBLN5 FBN1 FBP1 FBXL16 FBXO27 FBXO32 FCER1G FCGBP FCGR2A FCGR3A FCGR3B FCMR FCRL3 FERMT2 FFAR2 FGD3 FGF14 FGF18 FGF2 FGF23 FGF7 FGFBP2 FGFR1 FGFR2 FGGY FGL2 FGR FHL1 FHL2 FIGN FILIP1 FILIP1L FKBP10 FKBP9 FLNB FLRT3 FLT1 FMO2 FMO3 FMOD FN1 FNBP1 FNBP1L FNIP2 FOLR1 FOS FOSB FOSL2 FOXA1 FOXA2 FOXC1 FOXF1 FOXJ1 FOXO1 FOXO3 FOXP1 FOXQ1 FPR1 FPR2 FPR3 FRAS1 FRY FSCN1 FST FSTL1 FSTL3 FTH1 FTL FTO FXYD1 FXYD6 FYB1 FYB2 FYN FZD4 G0S2 GABPB2 GABRB3 GADD45A GADD45B GADD45G GALNT18 GAS1 GAS6 GASK1B GATA6 GBP1 GBP4 GBP5 GCH1 GCNA GDF15 GEM GET1 GFPT2 GIMAP4 GIMAP5 GIMAP6 GIMAP7 GIPC2 GJA1 GJA4 GJB7 GJC1 GKN2 GLCCI1 GLIPR1 GLIS2 GLUL GNG11 GNG2 GNLY GOLGA8A GOLGA8B GPAT3 GPC3 GPC6 GPM6B GPNMB GPR146 GPR155 GPR162 GPR171 GPR174 GPR18 GPR183 GPR65 GPR68 GPRC5A GPRC5B GPX3 GRAMD2B GRAP2 GRB10 GRK5 GRN GSN GSTA1 GSTA3 GSTA4 GUCY1A1 GUCY1B1 GXYLT2 GZMA GZMB GZMH GZMK GZMM H1-0 H2AX H3-3B H4C3 HAPLN3 HBA1 HBA2 HBB HBEGF HCAR2 HCAR3 HCST HDAC7 HDAC9 HECW2 HEG1 HERPUD1 HES1 HEXIM1 HEY1 HHIP HHLA2 HIC1 HIF1A HIF3A HIPK1 HLA-DMB HLA-DPA1 HLA-DPB1 HLA-DQA1 HLA-DQA2 HLA-DQB1 HLA-DRA HLA-DRB1 HLA-DRB5 HLA-E HLA-F HLF HMGB2 HMGB3 HMGCS1 HMGCS2 HMOX1 HOATZ HOPX HOXB4 HOXD1 HP HPGD HS3ST1 HS3ST3B1 HSD17B13 HSD17B6 HSH2D HSP90AA1 HSP90AB1 HSPA1A HSPA1B HSPA2 HSPA6 HSPA8 HSPB1 HSPB8 HSPD1 HSPG2 HSPH1 HTRA1 HYAL1 HYAL2 HYDIN ICAM1 ICAM4 ICOS ID1 ID2 ID3 ID4 IDO1 IER2 IER3 IER5 IER5L IFFO2 IFI16 IFI27 IFI44L IFI6 IFIT1 IFIT2 IFIT3 IFITM2 IFITM3 IFNG IFT54 IFT57 IGF1 IGF2 IGFBP2 IGFBP3 IGFBP4 IGFBP5 IGFBP6 IGFBP7 IGSF10 IGSF3 IGSF6 IK IKZF1 IKZF2 IKZF3 IL17D IL18RAP IL1A IL1B IL1R1 IL1R2 IL1RN IL20RA IL23A IL2RB IL2RG IL32 IL33 IL5RA IL6 IL6R IL6ST IL7R INHBA INHBB INMT INPP4B INPP5D INSIG1 INSR IPCEF1 IQANK1 IRAG2 IRF1 IRF2BP2 IRF2BPL IRF4 IRF7 IRF8 IRS1 IRS2 IRX2 IRX3 IRX5 ISG15 ISG20 ISLR ITGA2 ITGA3 ITGA4 ITGA5 ITGA6 ITGA9 ITGAL ITGAX ITGB2 ITGB6 ITGB7 ITK ITM2A ITM2C ITPKC ITPR3 ITPRIP ITPRIPL1 IVNS1ABP JADE1 JAG2 JAK3 JAM3 JARID2 JCHAIN JMY JUN JUNB JUND JUP KANK2 KAT6B KCNH2 KCNJ15 KCNJ2 KCNJ8 KCNMB4 KCNN3 KCNRG KCTD12 KDM5B KDM6B KDR KIAA1549 KIF11 KIF19 KIF21A KIF21B KIF2C KIF3A KIF5C KIF9 KIFC1 KIR2DL1 KIRREL1 KITLG KL KLB KLF10 KLF12 KLF2 KLF4 KLF5 KLF6 KLF9 KLHL23 KLK10 KLK11 KLRB1 KLRC2 KLRD1 KLRF1 KMT2A KMT2E KRT18 KRT19 KRT4 KRT7 KRT8 LAD1 LAG3 LAMA2 LAMA3 LAMA5 LAMB1 LAMB3 LAMC1 LAMC2 LAMP3 LAMP5 LAPTM4B LAPTM5 LAYN LBH LCA5 LCK LCN2 LCP1 LCP2 LDLR LDLRAD1 LEF1 LENG8 LGALS3 LGALSL LGI2 LGI3 LGMN LGR6 LHFPL6 LIF LIFR LILRA5 LILRB2 LIMCH1 LIMD2 LIMS2 LIPA LIPG LIPH LITAF LMCD1 LMNA LMO3 LMO7 LOX LOXL1 LOXL2 LPAR6 LPCAT1 LPIN1 LPL LPP LRATD1 LRG1 LRIF1 LRIG1 LRP1 LRP5 LRRC10B LRRC2 LRRC23 LRRC36 LRRC4 LRRC46 LRRIQ1 LRRK2 LRRN2 LSR LST1 LTA4H LTB LTBP1 LTBP2 LTBP4 LTF LUM LURAP1L LY9 LYPD3 LYZ MACF1 MACROD2 MAF MAFA MAFB MAFF MAGI1 MAGI3 MAL2 MALL MAN1A2 MAOA MAOB MAP1A MAP1B MAP2 MAP3K19 MAP3K20 MAP3K8 MAP4K1 MAP4K4 MAP6 MAP9 MAPK15 MAPRE2 MARCKS MARCKSL1 MARCO MAST4 MBIP MBOAT2 MCAM MCC MCEMP1 MCF2L MCL1 MCOLN3 MCTP2 MDGA1 MDH1B MECOM MEF2C MEIS1 MEIS2 MELK MELTF MERTK MET METRNL MFAP2 MFAP4 MFGE8 MGLL MGP MGST1 MIB1 MID1 MID1IP1 MIDN MINDY2 MKNK2 MLC1 MLLT6 MME MMP19 MMP2 MMP23B MMP7 MNDA MNS1 MOK MORN2 MORN3 MORN5 MOXD1 MPDZ MPEG1 MRC1 MRC2 MRLN MS4A4A MS4A6A MS4A7 MS4A8 MSI2 MSLN MSMO1 MSR1 MSRB3 MSX1 MT-ATP8 MT-ND2 MT-ND4L MT-ND6 MT1A MT1E MT1F MT1G MT1M MT1X MT2A MTSS1 MTSS2 MTURN MTUS1 MUC1 MUC15 MUC4 MUCL3 MX1 MXD1 MXRA5 MXRA7 MXRA8 MYADM MYC MYCT1 MYH10 MYH14 MYL9 MYLIP MYLK MYLK3 MYO1B MYO1F MYO5C MYOM2 MYRF MYZAP NAMPT NAP1L2 NAP1L3 NAPSA NASP NAV2 NBL1 NCAM1 NCCRP1 NCKAP1 NCKAP5 NCOA7 NCOR2 NCR1 NDNF NDRG1 NDRG2 NDRG4 NDST1 NEBL NECAB1 NECTIN3 NEDD4L NEDD9 NEGR1 NEK10 NEK11 NEK5 NELL2 NEURL1B NEXN NFATC2 NFATC3 NFIA NFIB NFIC NFIL3 NFIX NFKB1 NFKBIA NFKBID NFKBIZ NGFR NHERF2 NIBAN1 NINJ1 NKG7 NKTR NKX2-1 NLRC3 NLRC5 NLRP3 NME5 NMNAT2 NMT2 NNAT NNMT NOTCH3 NOTCH4 NPC2 NPDC1 NPNT NPPC NPR1 NPR3 NPTX2 NPTXR NR1D1 NR2F1 NR2F2 NR3C1 NR4A1 NR4A2 NR4A3 NRARP NSG1 NT5E NTM NTN4 NTS NUAK1 NUCB2 NUFIP2 NWD1 OAF OASL OCIAD2 OCLN ODAD1 ODAD2 ODAD4 ODC1 ODF2L OFD1 OGA OGFRL1 OGT OLFM1 OLFML2A OLIG1 OLR1 OMG ORM1 OSBPL6 OSCP1 OSMR OSR2 OTUD1 OVOL1 P2RY13 P3H2 PACRG PADI2 PAG1 PALLD PALM PALMD PAM PAPPA PAPSS2 PARD3 PARD6G PARM1 PARP8 PARVA PATJ PATL2 PAWR PBX1 PBX4 PBXIP1 PCDH1 PCDH10 PCDH17 PCDH7 PCDH9 PCDHGB6 PCLAF PCNA PCOLCE PCOLCE2 PCSK2 PCSK6 PCSK7 PCYOX1 PDE1C PDE3A PDE4B PDE4D PDE7A PDGFA PDGFB PDGFRL PDK4 PDLIM3 PDPN PDZD4 PDZK1IP1 PDZRN4 PEBP4 PECAM1 PEG10 PEG3 PELI1 PENK PERP PFKFB3 PFN2 PGAP4 PGC PGM2L1 PHACTR1 PHACTR2 PHLDA1 PHLDA2 PHLDB2 PID1 PIERCE1 PIEZO2 PIGR PIK3CD PIK3IP1 PIK3R1 PIM1 PIM2 PIM3 PIP4K2A PITPNC1 PKDCC PKIB PLA1A PLA2G1B PLA2G4F PLAAT2 PLAAT4 PLAC8 PLAT PLAU PLAUR PLCB1 PLCB4 PLCH2 PLCXD3 PLEK PLEKHA1 PLEKHA2 PLEKHA5 PLEKHF1 PLEKHG1 PLEKHG3 PLEKHG7 PLEKHH2 PLEKHS1 PLIN2 PLK2 PLLP PLPP1 PLPP3 PLS3 PLSCR4 PLTP PLXDC1 PLXNC1 PMAIP1 PMEPA1 PMP22 PNISR PNN PNP PNRC1 PODXL POLR1F PON2 POPDC1 POSTN POU2AF1 PPFIBP1 PPIF PPIL6 PPL PPM1K PPP1R10 PPP1R12B PPP1R15A PPP1R16B PPP1R1B PPP1R42 PPP1R9A PRCP PRDM1 PRDM8 PRDX5 PREX1 PREX2 PRF1 PRICKLE1 PRICKLE2 PRKCB PRKCH PRKCQ PRKG1 PRKX PROX1 PRR15L PRR29 PRR5L PRSS12 PRSS21 PRSS23 PRSS8 PRTFDC1 PRX PSAP PSENEN PSIP1 PSTPIP1 PTCH1 PTGDR PTGDS PTGER2 PTGER4 PTGFR PTGS2 PTHLH PTN PTP4A3 PTPN13 PTPN14 PTPN21 PTPN22 PTPN4 PTPRB PTPRC PTPRD PTPRE PTPRF PTPRG PTPRN2 PTPRT PTX3 PXDC1 PXDN PXMP4 PXN PYHIN1 PZP RAB11FIP1 RAB27A RAB27B RAB29 RAB36 RAB37 RAB3IP RABL2A RABL2B RAC2 RADIL RAI14 RALA RALGPS2 RAMP2 RANBP2 RAP1GAP2 RAPGEF4 RAPGEF5 RARRES1 RARRES2 RASA2 RASA3 RASD1 RASGEF1B RASGRF1 RASGRP1 RASGRP2 RASSF2 RASSF5 RB1CC1 RBBP6 RBFOX2 RBL2 RBM38 RBM39 RBMS3 RBP1 RBP4 RBPMS RCAN1 RCAN2 RDX REL RERG RESF1 RETN RFX3 RGCC RGL1 RGMA RGS1 RGS11 RGS16 RGS2 RGS22 RGS5 RHOB RHOBTB3 RHOH RIIAD1 RILPL2 RIPOR2 RNASE1 RNASE6 RND1 RND3 RNF122 RNF125 RNF144B RNF145 RNF152 ROBO2 ROPN1L ROR1 RORA ROS1 RP1 RPL3 RPS12 RPS18 RPS27 RPS27A RPS29 RPS3A RPS6 RRAD RSAD2 RSF1 RSPH1 RSPH4A RSPH9 RSRP1 RTKN2 RUBCNL RUNX1T1 RUNX2 RUNX3 RXRG RYBP S100A11 S100A12 S100A14 S100A16 S100A2 S100A4 S100A8 S100A9 S100P S1PR1 S1PR5 SAA1 SACK1D SAMD5 SAMD9 SAMHD1 SAMSN1 SAP30 SASH1 SAT1 SATB1 SAXO2 SBK1 SCARA3 SCD SCD5 SCEL SCG5 SCGB1A1 SCGB2A1 SCGB3A1 SCGB3A2 SCN1A SCN2B SCN4B SCNN1A SCNN1B SCNN1G SCUBE1 SDC1 SDC2 SDC4 SDR16C5 SEC14L1 SEC14L6 SECISBP2L SELENBP1 SELENOP SEMA3A SEMA3B SEMA3F SEMA4D SEMA5A SEMA6D SEMA7A SERPINA1 SERPINB2 SERPINE1 SERPINE2 SERPINF1 SERPING1 SERPINH1 SERTAD1 SESN1 SESN3 SETBP1 SFN SFRP1 SFRP5 SFTA2 SFTPA1 SFTPA2 SFTPB SFTPC SFTPD SGCE SGK1 SH2D1A SH2D2A SH3BGRL2 SH3BGRL3 SH3BP5 SH3D19 SH3KBP1 SHANK2 SHANK3 SHC2 SHE SHISA2 SHROOM3 SHROOM4 SIDT1 SIGIRR SIGLEC10 SIRPG SIT1 SIX1 SKI SLA SLA2 SLAMF1 SLAMF6 SLAMF7 SLC11A1 SLC15A2 SLC16A10 SLC16A7 SLC1A1 SLC20A1 SLC22A23 SLC24A3 SLC25A37 SLC25A4 SLC26A2 SLC27A2 SLC2A1 SLC2A3 SLC34A2 SLC38A1 SLC38A2 SLC38A5 SLC39A8 SLC40A1 SLC43A1 SLC44A1 SLC44A4 SLC45A3 SLC46A2 SLC4A4 SLC4A7 SLC5A3 SLC5A9 SLC6A14 SLC6A4 SLC7A11 SLC7A2 SLC7A5 SLCO2A1 SLCO2B1 SLCO4C1 SLFN12L SLFN13 SLFN5 SLIT2 SLITRK6 SLPI SMAD3 SMAD6 SMAD7 SMAD9 SMAP2 SMARCA1 SMC4 SMIM22 SMIM3 SMOC1 SMOC2 SMPD3 SNAI1 SNCG SNTN SNX10 SNX22 SNX25 SOCS1 SOCS2 SOCS3 SOD2 SOD3 SORBS1 SORBS2 SORL1 SOSTDC1 SOX2 SOX4 SOX9 SPACA9 SPAG16 SPAG17 SPAG6 SPAG8 SPARC SPARCL1 SPATA17 SPATA18 SPEF2 SPINK5 SPINT2 SPMIP6 SPN SPNS2 SPOCK2 SPON2 SPRY1 SPRY2 SPRY4 SPSB1 SPTAN1 SPTBN1 SQLE SRGAP1 SRGAP3 SRGN SRSF11 SRSF7 SSBP3 SSC5D SSPN ST6GAL1 ST6GALNAC1 ST6GALNAC5 ST8SIA1 ST8SIA4 STAP1 STC1 STC2 STEAP1 STEAP2 STEAP4 STK17A STK17B STK33 STK38 STK4 STMN1 STMN3 STMND1 STOML3 STXBP6 STYK1 SULF1 SUSD2 SVEP1 SYAP1 SYBU SYCP2 SYDE1 SYNE1 SYNE2 SYNJ2 SYNM SYNPO SYNPO2 SYT1 SYTL1 SYTL2 SYTL3 TACC1 TACC2 TACSTD2 TAF7 TAGAP TAGLN TANC1 TAP1 TBC1D10C TBX21 TC2N TCEAL2 TCF4 TCF7 TCF7L1 TCIM TCTN1 TCTN2 TEAD1 TEAD2 TEKT1 TENM3 TENT5A TENT5C TES TESC TET1 TEX9 TFAP2C TFF3 TFPI TFPI2 TFRC TGFB2 TGFBI TGFBR2 TGFBR3 TGM2 THAP2 THBD THBS1 THEMIS THSD4 THSD7A THY1 TIGIT TIMP1 TIMP2 TIMP3 TINAGL1 TIPE1 TJP1 TK1 TLL1 TLR2 TM4SF1 TMC4 TMC5 TMC7 TMC8 TMEM108 TMEM125 TMEM130 TMEM154 TMEM156 TMEM176A TMEM176B TMEM212 TMEM213 TMEM231 TMEM232 TMEM245 TMEM45A TMEM47 TMEM71 TMEM98 TMPRSS2 TMT1A TMTC1 TNC TNF TNFAIP2 TNFAIP3 TNFAIP6 TNFAIP8 TNFRSF10D TNFRSF19 TNFRSF1B TNFRSF21 TNFRSF25 TNFRSF9 TNFSF10 TNFSF14 TNFSF15 TNFSF18 TNFSF9 TNIP3 TNNC1 TNRC6B TNRC6C TNS1 TOB1 TOGARAM2 TOP2A TOX TOX2 TP53INP1 TPM1 TPM2 TPPP3 TPSAB1 TPSB2 TPX2 TRA2B TRAF3IP3 TRAF4 TRAF5 TRAT1 TREM1 TRERF1 TRIB1 TRIB2 TRIL TRIM2 TRIM29 TRIM56 TRIP13 TRNP1 TRPV3 TSC22D1 TSC22D3 TSEN54 TSGA10 TSHZ2 TSPAN1 TSPAN11 TSPAN12 TSPAN13 TSPAN18 TSPAN19 TSPAN2 TSPAN5 TSPAN6 TSPAN7 TSPAN8 TSPAN9 TSPOAP1 TSPYL2 TSTD1 TTC29 TTLL7 TTN TUBA1A TUBA4A TUBA4B TUBB TUBB2B TUBB4B TUSC3 TWIST2 TXNIP TYMS TYROBP UACA UBE2C UBXN10 UCHL1 UPK3B USP44 USP53 UTRN VAMP2 VAMP5 VCAM1 VCAN VCL VEGFA VEGFC VEPH1 VGLL3 VIM VIPR1 VMP1 VNN2 VPS37B VSIG2 VSIG4 VSIR VSTM2L VSTM4 VWA3A VWA3B VWA5A WASF3 WDR38 WDR54 WEE1 WFDC2 WFS1 WHRN WIF1 WIPF1 WNT11 WNT5A WWC1 WWC2 XAF1 XBP1 XCL1 XCL2 YAP1 YPEL1 YPEL3 YPEL5 ZAP70 ZBBX ZBP1 ZBTB10 ZBTB16 ZBTB20 ZBTB38 ZC3H12A ZC3H6 ZC3HAV1 ZCCHC12 ZDBF2 ZDHHC14 ZEB2 ZFAND2A ZFAND5 ZFP36 ZFP36L1 ZFP36L2 ZFPM2 ZFYVE28 ZMYND10 ZNF281 ZNF331 ZNF385B ZNF395 ZNF423 ZNF503 ZNF608 ZNF618 ZNF703 ZNF704 ZNF827
